Paper: PMC11440692
Source: Rummagene, which extracts columns of genes from supplementary tables. Genes are given as human symbols even where the study used another organism, and not in the table's order.

Column: 13046_2024_Article_3194.nxml-Table_3-Antibody
Genes (11): MFF SOD1 MAP1LC3B FUNDC1 SOX2 PROM1 MFN2 BNIP3L PINK1 ATG5 FIS1

Column: 13046_2024_3194_MOESM3_ESM.xlsx-MRGs-CYC1
Genes (1132): DLST SLC25A14 MRPL51 MPV17L2 GLS2 SLC25A36 MRPL21 GTPBP10 TWNK TOMM22 ETFBKMT GPX1 GRSF1 ATP5PB MIGA1 C6orf136 MT-ND3 YRDC VDAC1 TRIT1 SIRT3 ACSM1 TRAP1 POLRMT NAGS SLC25A41 FPGS NIPSNAP3A KARS1 OXCT2 MRPL39 TIMMDC1 MFN1 ALDH9A1 STAR MCCC1 CRY1 ACOT2 ATP5MC3 HTD2 TIMM13 TAMM41 NDUFS3 MIGA2 BCS1L ATP5ME NDUFA1 BDH1 MPV17L MRM1 EXD2 NDUFA7 COA6 GATC GLDC ACOT7 UQCRC2 ATP5MJ ABCB10 DLAT ALDH5A1 BCO2 PMAIP1 SLC25A42 IMMP2L COX8A POLQ NARS2 VWA8 SLC25A21 SLC25A25 MRPL46 FASTKD3 GDAP1 NSUN2 GOT2 ACAA1 PGS1 FDX1 SPG7 MIEF2 TMEM126A HEBP1 LDHAL6B COX7C MCL1 RIDA PCBD2 AHCYL1 NDUFB10 FAHD2A TOMM70 NDUFB11 DTYMK THG1L PRELID3A SLC30A9 PYCR1 COX7B UQCR11 ECI2 NDUFB6 ANGEL2 MCEE ATP23 SDR39U1 PARL MRPS17 SFXN1 MTFP1 LETMD1 MTHFD1L SPATA20 ARMCX1 NME3 MRPS6 SUCLG1 NIPSNAP1 THEM4 NDUFA5 CHCHD5 MRS2 BBC3 MTHFS DAP3 DNAJC4 MIMS1 MTHFD2 AGMAT CMC1 IDH2 MRPL12 LIG3 SNAP29 PDK3 OXSM MRPL27 ARMCX6 TEFM MRPL50 NDUFA13 COA3 PINK1 SSBP1 AMT MRPL38 CROT DUS2 MRPL36 GTPBP3 MRPL15 OAT PDSS2 MT-CO2 MTERF4 FKBP8 SLC25A48 GADD45GIP1 CDK5RAP1 TFB2M COX17 TDRKH FUNDC2 TIMM50 CRYZ MTFR2 ABCD3 HSDL2 UQCRC1 MTERF1 MT-ND2 FTMT TOMM20 HSD17B4 SDHD MRPL43 ARMCX2 OCIAD1 MCCC2 ETFDH COQ5 PET100 CBR4 ATP5F1A MICOS10 DMGDH TFAM FBXL4 TST MTCH1 MRPL20 COX4I2 HDHD3 MMAA PRODH NME6 CS FUNDC1 PICK1 PRDX3 NDUFC2 SARS2 TRNT1 LYPLAL1 EHHADH MT-ATP8 DHRS4 NLRX1 SMIM8 ECH1 ETFRF1 TOP3A YBEY HINT3 RNASEH1 LIAS MTPAP SPHKAP PITRM1 SLC25A39 NDUFA2 MGARP PMPCB MRPL24 FMC1 ECI1 WARS2 ABCD1 GFER PRKN BAD MRPL3 TUFM HIBCH SDHA ABCB8 MTFR1 CMC2 APEX1 TXNRD2 NDUFAF4 OXNAD1 MT-CO3 TIMM17A LYRM1 MIX23 APOO SUCLA2 IARS2 LONP1 MT-ND1 ACADM ISCA2 FH IBA57 TIMM22 ACSM5 SLC25A53 SDHAF2 MRPL22 ACAD9 PDSS1 PRDX4 TOMM6 EFHD1 ACSF2 GRPEL2 SQOR NUDT8 NDUFS6 EARS2 MSRB3 CPS1 TARS2 SLC25A4 DMAC1 RAB5IF COQ6 FTH1 PDHA1 RARS2 TIMM23 MRPS28 DCXR ALDH1B1 MT-ND5 ACOT9 POLDIP2 IDH3B ATP5MF TFB1M PANK2 GLOD4 HSD17B8 NIF3L1 OGDH BAX SDHC TMEM205 SLC25A38 ATP5F1C MTRF1L C2orf69 COA5 PGAM5 TK2 MRPS12 RFK GPD2 HINT1 ACSL6 MRPL17 ARL2 RSAD1 DNM1L MRPL42 TRMT61B COX20 SLC25A11 TSTD1 STOM SLC25A1 SFXN4 MYG1 CYP27A1 MTX3 FOXRED1 L2HGDH PRODH2 TRMU ARF5 PPM1K NDUFA6 SDHAF3 FKBP10 ACACB ATPAF1 MUL1 GTPBP6 ACAD11 NIPSNAP2 GSTZ1 MRPL11 FASTKD5 STARD7 MRPS9 PET117 ENDOG TIMM17B SPTLC2 UCP2 SLC25A32 NDUFV2 HSPA9 COA8 MRPL2 NFS1 DNAJC15 GATD3 SERHL2 SIRT4 NUDT19 SLC25A28 LARS2 GLS ALDH7A1 GRHPR COX11 GLYCTK NUDT5 ARG2 SLC25A3 ACAA2 OGDHL RHOT1 TMEM11 ABCB6 ACADVL CASP8 PDE12 COMTD1 MRPL32 C8orf82 PC FAHD1 ATP5MG MRPL40 AURKAIP1 VPS13D MAVS KGD4 UCP1 MRPL57 COQ2 ACOT13 CPT1B ALDH1L2 GPAT2 TOMM34 MSRA SLC25A18 MRPL18 ADHFE1 COX16 DHRS2 DHRS7B RPIA MALSU1 PCCA PMPCA ACSM4 PDF MFN2 SLC25A51 DHX30 CLPB STOML2 IMMP1L MRPL34 MRPS2 PDHX ISCA1 CRAT HSD17B10 COX6B1 GOLPH3 TRIAP1 ECHDC2 COX7A2L TIMM10B NNT COA7 LYPLA1 TOMM20L COA4 HSPE1 BOLA1 CLPP OPA3 HINT2 HTATIP2 POLB SUGCT COX7A1 PTRH1 CASP9 AUH ACACA PTCD1 ATP5F1D VDAC3 D2HGDH LIPT2 PDHB RDH14 SLC25A12 GLUD2 MAOA NUBPL MRPS22 PRDX6 LYRM7 AGXT COQ8B SLC25A33 PRSS35 BOK CISD3 NOCT HADHA SCO2 ATP5PF MT-ND4L SUPV3L1 SLC25A31 OGG1 AK4 MIPEP HIGD1A ACADL FABP1 DNAJA3 PPOX HCCS ABAT AGXT2 PNPT1 NDUFAF2 DMPK LDHD BCL2L13 ANTKMT CCDC127 DMAC2 PPA2 MRRF ATP5MF-PTCD1 MRPL30 LDHB SPHK2 TACO1 BCL2L1 C5orf63 MRPL58 ATPAF2 NDUFAF1 CHCHD4 REXO2 PPIF ALDH4A1 STYXL1 IMMT AK2 HADHB AMACR CPOX ABCB7 ECHS1 COX15 COQ10A MIEF1 NDUFA11 EXOG ETFB OCIAD2 FASTK PIF1 PNPLA8 UQCC3 MRPS25 GCDH NT5DC2 PIGBOS1 BCL2L2 PRDX5 MRPL23 NDUFA3 ADCK1 TOMM40 OPA1 MSRB2 CARS2 PRORP NDUFS8 NTHL1 MYO19 BLOC1S1 PNPO NMNAT3 SERAC1 MRPL1 BCL2A1 NDUFB3 MTFMT TIMM10 HIBADH PTGES2 SLC25A47 DNAJC30 NDUFS5 PAICS TIMM8B ACSF3 C15orf61 NDUFB8 ARMCX3 DNAJC19 MICU2 DNAJC11 DARS2 GRPEL1 NFU1 SLC25A20 CHCHD2 QDPR IDI1 COQ9 SLC25A37 MRPS23 DNA2 POLG2 MRPL14 CMPK2 TIMM9 BIK MRPS15 CYP11B1 PTRH2 NDUFAF5 SLC25A27 MRPS14 UQCC1 SND1 TXNRD1 IDH3A UQCRH GLRX2 IFI27 PXMP4 PXMP2 BCKDHB ACOT11 HADH PARK7 NDUFAF6 OXLD1 PAM16 DNAJC28 PARS2 GFM2 IDE METTL15 BCKDHA OXR1 SLC25A29 CRLS1 MIMS2 NDUFB9 NDUFS2 LIPT1 MGST1 AFG1L CPT1C MCU SEPTIN4 PRELID1 SELENOO MCRIP2 VDAC2 PYURF AGPAT4 NDUFS4 TIMM21 DHTKD1 CHCHD3 KYAT3 MTCH2 ACSM3 UQCC4 NDUFV1 PCCB CLPX NIT2 SPR HAGH FAM162A GUK1 BCL2 SLC25A6 NUDT2 MRPS11 NME4 CPT1A COX7A2 PRIMPOL ATP5PO FXN MRPL16 MRPS21 STX17 CYP11A1 USP30 MARCHF5 FAM185A FECH CAT ALAS1 SLC25A15 FASTKD1 AADAT TXN2 ACADSB SCO1 PEX11B GSTK1 GUF1 ABCD2 TRMT2B SLC25A26 MTARC2 MRPS7 FDXR ECSIT MRPL54 KMO ECHDC1 SARDH GPX4 COQ4 METTL17 AARS2 ACAD10 CHDH AASS NIPSNAP3B PRXL2A TMEM14C NUDT6 DNLZ SMDT1 MCCD1 ECHDC3 PUSL1 SLC25A23 COX6A1 PHYH FDX2 GLUD1 MAIP1 MLYCD CHCHD10 DHODH DCAKD NT5DC3 PLPBP SIRT5 AIFM2 TMEM143 CHCHD6 FASTKD4 SMIM20 PRELID2 NDUFS1 BNIP3L COX5A SETD9 EPHX2 VARS2 MTG1 DECR1 MRPS18B SLIRP THEM5 COXFA4L3 PTCD2 NIT1 MRPL10 GARS1 ALKBH7 SLC25A30 MMADHC GATB YARS2 PTCD3 NDUFB1 CYP11B2 RPUSD4 ACSS3 ACAT1 AIFM3 MPC1L LRPPRC FDPS NUDT9 DIABLO AKAP10 SLC25A34 NDUFAF3 SPRYD4 PDK2 MTG2 METTL5 MRM3 DGLUCY MRPS16 MRPL49 PNKD NADK2 C1QBP DUT MTIF3 MTX2 ATP5MC1 RPUSD3 TSFM SLC25A19 NLN HSPD1 ME2 ABHD10 DLD MRPL48 PISD NEU4 SLC25A13 MRPL52 ALAS2 NDUFAB1 COX6B2 CMC4 NSUN4 TOMM40L CYCS LETM1 BAK1 TCAIM SLC25A35 AGK ACOD1 FLAD1 MRM2 AFG3L2 SHMT2 NDUFA12 SDSL OSBPL1A ATAD1 SLC25A46 ISOC2 MTIF2 PLGRKT MRPS26 MPST MTRF1 NDUFAF7 HAO2 ALDH1L1 BID MTRFR RECQL4 PDP2 TMEM186 TOMM5 CA5A MUTYH MFF SLC25A52 LYRM4 MRPL35 RMND1 COX6A2 CYB5R3 RDH13 NGRN PDK1 PLD6 APOOL COX8C COA1 UQCRQ MTFR1L ASPNAT IVD NOA1 NUDT13 METAP1D SDHAF4 TRMT10C COQ8A CEP89 CISD1 HSDL1 ACAD8 SDHB POLG DELE1 NAXE TIMM29 CYP24A1 ROMO1 ELAC2 OXA1L MGST3 IDH3G MICU1 CHCHD7 TIMCC FASN NDUFA10 ATP5MK PDPR RMDN3 THNSL1 HDHD5 COX10 MRPS24 SLC8B1 MARS2 TRMT5 TOMM7 NDUFA9 COX7B2 MT-ATP6 MRPS18C TMEM126B MRPL13 MTHFD2L PDHA2 ADCY10 AIFM1 AGPAT5 HARS2 PRELID3B ACSM2A SLC25A24 GSR AKAP1 TMEM65 MRPL47 NT5M YME1L1 RHOT2 HTRA2 MRPS5 HPDL CLYBL MRPS27 MTO1 TTC19 PCK2 PRDX2 MCUB ABCA9 SPATA19 MICU3 CYP27B1 CHPT1 MMUT GCSH BCL2L10 PREPL CBR3 GLYAT ACCS RCC1L SUOX ACSM2B COX19 UQCRFS1 HMGCS2 CKMT1B TSPO SFXN2 SDHAF1 LYRM9 DDX28 NAXD RBFA PUS1 ACP6 UQCC2 PLSCR3 SOD2 OSGEPL1 HEMK1 PHB1 ADCK2 MRPL19 OXCT1 ATP5PD PTPMT1 TOP1MT MTERF2 RMDN1 PYCR2 BOLA3 AK3 ME3 MCUR1 UQCRB METTL8 ADCK5 MTARC1 FASTKD2 ATP5IF1 ALDH3A2 GPT2 MRPS30 NDUFS7 GHITM ABHD11 HSCB CA5B BCKDK SPIRE1 TMEM70 ACSL1 ACLY ATPSCKMT ISCU NBR1 GATM MTX1 MRPL9 SLC25A22 ACSS1 PDK4 MACROD1 ALKBH1 NDUFAF8 QTRT1 DMAC2L UCP3 LACTB2 MRPS35 LACTB MPC2 MT-CO1 ATP5MC2 MOCS1 MRPL44 ATAD3B COX18 SAMM50 BPHL COMT BCAT2 ATP5F1B MDH2 MT-ND4 COQ3 DBI SOD1 MRPL33 RTL10 TRUB2 SCP2 MRPL45 MRPL37 DHRS1 MRPS18A MRPL53 MTRES1 OTC NDUFV3 CSKMT PDE2A ACADS UQCR10 ARMC10 PABPC5 CCDC51 NDUFA8 MISO1 SLC25A45 FIS1 GPAM COX4I1 DBT COX5B CPT2 MMAB TMLHE FHIT GLRX5 MTERF3 MRPL4 ALDH2 MCAT MGME1 CCDC90B PDP1 NDUFB4 MRPS34 FARS2 ERAL1 SYNJ2BP SURF1 MAOB COASY HOGA1 MRPL55 MPV17 TRMT1 MRPS10 ACO2 MRPS33 MRPL28 MT-CYB RAB24 BNIP3 COQ10B ALDH18A1 QRSL1 SLC25A5 MPC1 RTN4IP1 XPNPEP3 MRPS31 SUCLG2 COX6C ETFA GFM1 COQ7 CASP3 PRKACA SFXN3 ETHE1 MT-ND6 CKMT1A COXFA4 NDUFC1 SLC25A16 NSUN3 TIMM44 MECR HMGCL PHB2 LAP3 SLC25A43 CYB5B LYRM2 SLC25A10 NDUFB7 METTL4 ATAD3A LETM2 MRPL41 ALDH6A1 GCAT AKR7A2 NDUFB2 HIGD2A OMA1 SLC25A44 SLC25A40 PTGR3 BCL2L11 TMEM177 CKMT2 DGUOK MICOS13 COX14 AKR1B10 NDUFB5 PPTC7 SFXN5 CHCHD1 ATP5F1E UNG TIMM8A NRDC

Column: 13046_2024_3194_MOESM3_ESM.xlsx-LGG_vs_normal-gene
Genes (237): ALAS2 MGST1 BCKDHA ALDH1B1 CHCHD10 SDSL GPAT2 CMC4 CKMT2 HTD2 CMC2 SMIM8 PDSS2 CKMT1B NLRX1 MAVS UCP3 ACSM1 SPATA19 PLSCR3 PICK1 SDR39U1 CPS1 ACCS NGRN NAGS PRODH2 TFAM IFI27 NDUFA11 AMACR DARS2 OCIAD2 CHCHD7 PMAIP1 GATD3 RDH13 NOA1 NDUFA9 BDH1 COQ6 LYRM9 CKMT1A MCRIP2 MTFP1 SLIRP PDK3 PYCR1 TAMM41 ACSM4 TOMM6 EPHX2 OGDHL BCL2L11 FDX2 FABP1 ACSF3 QRSL1 MRPL38 PDE12 ALDH1L2 GCSH ARG2 TOMM5 APOOL MRPS24 CMC1 PUS1 COX6B2 FHIT PRSS35 NUDT19 NIPSNAP3B IDH3A PDP2 ATAD3B ECHDC2 COQ2 HAGH TMEM65 TMEM143 ACP6 MRPL48 COX7A1 SPR ADCY10 HTATIP2 NDUFAF6 KMO HEMK1 RPIA LYRM7 CLYBL DHTKD1 GATB ACAA2 NLN COA7 ALDH18A1 COX10 PDK1 AMT NDUFA5 CYP11B1 BCL2A1 THEM5 BCL2 MRPS18C MRM1 CARS2 BOLA3 TRMU MTHFS TFB2M GLDC THNSL1 AGXT MRPL53 TRMT2B THG1L COX6A2 DNLZ ACSM3 SDHC ABCB7 PYURF DDX28 ATP5MC3 GLS2 ACOT11 BCL2L10 SLC25A41 POLQ PAM16 MTHFD2 BPHL DIABLO C5orf63 CYP11A1 GLYCTK PARS2 AIFM3 MRPL23 CPT1B SERHL2 SLC25A13 MGST3 MRPL44 MUL1 ATP5MF-PTCD1 BCAT2 AGPAT5 MTO1 MRRF MTERF4 METAP1D NT5DC3 TOMM20L TRMT10C BCO2 OXCT2 MYO19 YRDC SLC25A10 GLUD2 NDUFAF5 NDUFV2 SARS2 FUNDC2 ACSS3 NDUFA13 ABCA9 PRODH TRMT5 SLC25A31 AGMAT LETM2 SLC25A15 SLC25A45 ACAD11 ACACB NDUFB8 FDX1 IMMP1L MTFR2 POLB MGARP RPUSD3 BCKDHB NMNAT3 RAB24 CPT2 HDHD3 SARDH UQCRB MRPL46 PXMP4 FASTKD5 COA1 LDHAL6B ETFB ACSF2 TSTD1 NDUFB1 UCP2 NDUFA3 MGME1 OTC MTG1 ACLY MRPL22 EHHADH TWNK NDUFS7 ACADL LYRM4 CYP24A1 MRPL50 PTRH1 PABPC5 ABCB6 CA5A MARS2 NDUFA7 WARS2 COX20 NEU4 HSD17B8 BIK ABCD1 STAR MICOS10 NUDT6 MMUT CLPB ATP5MJ PRELID2

Column: 13046_2024_3194_MOESM3_ESM.xlsx-GBM_vs_normal-gene
Genes (238): COX20 UQCRB BOK GRPEL2 BCO2 PRODH DMGDH UQCC3 QRSL1 MRPL22 BDH1 IMMP1L CYP11A1 AGMAT PDK2 SUCLG2 CASP3 PICK1 MRPS24 FDX1 AKR1B10 MGST1 MGST3 BIK BAK1 ACSM4 COQ2 NUDT6 CMC1 NDUFB8 CYP27B1 MTO1 SUPV3L1 CYP24A1 CPT1B HAGH ALDH18A1 CHCHD10 AGPAT5 SLC25A45 NLN MRPL53 SQOR SDSL STAR NIPSNAP3B PDE2A COX6A2 SDR39U1 MIMS1 SLC25A41 MCRIP2 SLC25A15 SLC25A20 TAMM41 MTG1 TXNRD2 MTHFD2 MTHFS OGDHL NOA1 MICOS10 TWNK SLC25A43 BOLA3 NDUFA9 CPT2 DARS2 GLDC ETFB MAVS SLC25A21 ALDH2 OXCT2 BCL2A1 NDUFV2 PIF1 TOMM20L SLC25A31 SPR MYO19 ACSF2 PRELID3B PXMP4 ABCA9 FARS2 DDX28 TOMM5 ECHDC2 GLS2 CSKMT HTD2 POLQ PYURF ACSM3 TFB2M CKMT1B SLC25A34 SLC25A48 TOMM6 DTYMK MRPL46 ACAD11 POLB CMC2 MRPL14 MCUB PLSCR3 UCP2 GATD3 FABP1 SLC25A27 THG1L NDUFA5 SLIRP COXFA4L3 SMIM8 SERHL2 DIABLO MGME1 SPHKAP TRMT5 COX6B2 ACP6 TIMM22 LIPT2 TRIAP1 LYRM9 ABCB7 PMAIP1 CASP8 TRMU ALKBH1 RAB24 SLC25A13 FHIT COA7 CLPB ACOT11 BCL2L11 FKBP10 FDX2 PDE12 YRDC ACLY SPG7 LACTB2 ADHFE1 MTFR2 ADCY10 MUL1 GLUD2 SLC25A29 DHRS2 ACSF3 GLS NDUFAF5 PYCR1 WARS2 ACSM1 MRPS5 GPAT2 NDUFA13 MRPL48 DNLZ NDUFA7 UCP3 MARS2 TRMT10C CLYBL NGRN AMACR PTRH1 ABCB6 CHCHD7 CROT HSD17B10 NAGS MRM3 PARS2 IDH3A FASTKD5 CA5A MRRF CARS2 ACACB MTERF4 PITRM1 APOOL PRDX4 PDK3 LYPLA1 PRODH2 PLGRKT NUDT19 NDUFA11 GSR BCL2L10 MICU3 AMT SLC25A47 TRMT2B ATAD3B VPS13D NDUFA10 PDSS2 GATB HSD17B8 CKMT1A NDUFS7 CKMT2 PAM16 SDHC ATP5MF-PTCD1 RPIA TMEM143 THEM5 CMC4 NOCT ALDH1B1 AIFM3 HMGCS2 SPATA19 CYP11B1 MRPL44 PINK1 SLC25A24 HEMK1 SARS2 COQ6 BCKDHA LDHAL6B RDH13 LETM2 ACSL6 ABCD1 MRPL38 MRPS18C
